Gene lists read by software from the paper's tables and supplementary files (Rummagene). Names were converted to human gene symbols, whatever the organism studied; row order is not kept.

Genes (30): ADARB1, ATRX, BRCA2, DMC1, DNA2, EXO1, FEN1, HFM1, MLH1, MLH3, MND1, MRE11, MSH2, MSH4, MSH5, MSH6, MUS81, PMS1, PSMC3IP, RAD17, RAD50, RAD52, REC8, RTEL1, SLC39A1, SMC5, SMC6, SPO11, XRCC5, XRCC6
Column: pbio.2004830.s008.xlsx-Meiosis_Genes-Unnamed_1
Caption: 4 involved in DSB repair via nonhomologous end-joining, and 1 involved in bouquet formation (**S8 Data**)  Meiosis- and sex-related gene inventory.(XLSX)  Click here for additional data file

Genes (6): MLH1, MLH3, MSH2, MSH4, MSH5, MSH6
Column: pbio.2004830.s008.xlsx-Overlapping-Unnamed_2
Caption: 4 involved in DSB repair via nonhomologous end-joining, and 1 involved in bouquet formation (**S8 Data**)  Meiosis- and sex-related gene inventory.(XLSX)  Click here for additional data file

Genes (5): MLH1, MLH3, MSH2, MSH5, MSH6
Column: pbio.2004830.s008.xlsx-Overlapping-Unnamed_3
Caption: 4 involved in DSB repair via nonhomologous end-joining, and 1 involved in bouquet formation (**S8 Data**)  Meiosis- and sex-related gene inventory.(XLSX)  Click here for additional data file

Paper: PMC5916493
